Paper: PMC12267738
Source: Rummagene, which extracts columns of genes from supplementary tables. Genes are given as human symbols even where the study used another organism, and not in the table's order.

Column: 12672_2025_3184_MOESM1_ESM.pdf-2-Gene
Genes (32): ACTN2 ADGRL3 ANXA2 ATP2B2 CABP1 CABP4 CAPN9 CAPSL CDK5R1 CHP1 CPNE1 DAG1 DLL4 DSC1 DSC2 EGFL8 ESYT1 HPCA MASP2 MYL3 NCALD NID1 P4HTM PCDHA8 PCDHB13 PCDHGB4 PRKCSH PROC RYR2 SPARC TBC1D8B THPO

Column: 12672_2025_3184_MOESM1_ESM.pdf-2-Gene_1
Genes (31): ACTN3 ADGRV1 ANXA6 ASPN CALM3 CALML5 CDH1 CDH17 CPNE6 EDEM1 EDIL3 EFCAB12 EFCAB9 EPS15 FKBP10 FKBP7 LTBP1 MMP13 MYL7 PADI2 PCDHGA2 PCDHGB5 PLA2G4C PLCB1 RASGRP4 SCUBE1 SMOC2 TBC1D9B THBS2 TNNC2 VILL

Column: 12672_2025_3184_MOESM1_ESM.pdf-2-Gene_2
Genes (32): ADGRL4 CDH13 CDH7 CRP DGKA DSPP EDEM3 F7 FER1L5 FLG2 FSCB HRC HSPG2 LRP8 NAALADL1 PCDH20 PCDHA10 PCDHGC5 PKD1L2 PLA2G12B PLA2G4B PLCD1 PRRG4 RASGRP1 RHBDL3 RYR1 S100A1 SGCE SYT11 TRPM2 TTYH1 UMODL1

Column: 12672_2025_3184_MOESM1_ESM.pdf-3-Gene
Genes (34): ACAN ACTN4 BMP1 C1S CALR CALU CAPN12 CDH19 CDH4 DOC2A DUOX1 FAT4 FBLN5 FBLN7 FKBP14 GLCE HEG1 ITPR1 LRP1 MYL12A NOTCH2 NOTCH4 PCDHB10 PCDHB14 PCDHB7 PCDHGB2 PLCH1 PRRG1 RASGRP2 SGCA SPOCK2 TNNC1 TUBB4A UNC13B

Column: 12672_2025_3184_MOESM1_ESM.pdf-3-Gene_1
Genes (35): ANXA5 ATP2A2 CABP7 CALB2 CAPN1 CCDC47 CDH24 CDH26 EFCAB11 EFCAB7 EFHC1 EHD4 FKBP9 HMCN2 ITIH1 LOXL2 LPCAT2 MCFD2 MMP12 NOTCH1 NOTCH2NLR PCDH1 PCDH11Y PCDHA2 PCDHGA11 PCDHGA8 PCDHGB7 PKDREJ PLA2G10 PLSCR1 RUNX1 SLC25A13 SLC25A25 SPTA1 THBS4

Column: 12672_2025_3184_MOESM1_ESM.pdf-3-Gene_2
Genes (35): AMY1C AOAH AOC1 ASAH2 CABYR CAPN8 CD320 CETN2 DNAH7 DUOX2 EFCAB5 F2 FBLN1 FBN3 FLG GUCA1B IHH LRP4 MYL1 NBPF26 NOX5 OC90 PCDHAC2 PCDHB5 PCDHGA3 PDCD6 PLA2G1B REPS1 RHOT1 SLIT1 SPOCK3 SYT1 SYT10 TGM2 TGM3

Column: 12672_2025_3184_MOESM1_ESM.pdf-4-Gene
Genes (35): ACER3 ALOX15B ANXA11 ANXA3 ASPH CDH6 DST EFCAB3 ENPP1 FBN1 GCH1 HPCAL1 HPCAL4 MICU1 MYL12B NPNT PCDH11X PCDHA11 PCDHB3 PCDHGA1 PCDHGA6 PCDHGA7 PCDHGB6 PPP2R3B RHOT2 S100A12 S100A6 S100G SLIT2 SNED1 SPOCK1 SRR STAB2 SYT13 SYT17

Column: 12672_2025_3184_MOESM1_ESM.pdf-4-Gene_1
Genes (35): AIF1L ANXA4 BCL2L10 CABCOCO1 CDH10 CDH15 CIB1 CLEC4E DGKG DRC8 EFCAB8 F10 FAT1 KCNIP3 MEGF8 NIN NUCB2 PCDH10 PCDHB9 PITPNM2 PLA2G2C PLA2G2F PNLIPRP2 PRRG2 PVALEF RCN3 RPTN S100A11 S100A16 S100B STIM2 SWAP70 TESC USP32 VWA2

Column: 12672_2025_3184_MOESM1_ESM.pdf-4-Gene_2
Genes (34): ANXA10 ANXA13 AOC3 APCS CALR3 CAPN2 CASQ1 CDH8 CDHR2 CELSR2 CLEC6A DCHS1 DNASE1L3 EFCAB14 EFHD1 ITPR3 KCNIP1 MAN1A2 MCTP1 MYL11 NECAB3 PADI1 PCDH7 PCDHA12 PKD2 PKD2L1 PLCZ1 PRSS3 RCN1 SELL SYT7 THBS1 TKT TTN

Column: 12672_2025_3184_MOESM1_ESM.pdf-5-Gene
Genes (34): ADAM8 AMY2A ANXA7 ASTN2 BAIAP3 BNIP2 CABP5 CALM2 CALN1 CANT1 CAPNS1 CAPS2 DHH F12 FZR1 MATN1 MICU2 MYL4 MYL9 OTOF PAM PCDHB4 PCDHGA4 PLA2G2D PLCB4 RASGRP3 S100A14 S100A2 SLC25A12 SNCA SYT15 TNFAIP6 UNC13A VCAN

Column: 12672_2025_3184_MOESM1_ESM.pdf-5-Gene_1
Genes (34): ACTN1 AIF1 ATP2A1 CDHR3 CLEC4A COLEC11 CPS1 CSN2 EFHB EPS15L1 ITSN2 LRP2 MCTP2 MYL6B NCS1 NOTCH3 OCM PCDH18 PCDHA13 PCDHA4 PCDHB2 PCDHB6 PCDHGA10 PCP4 PLA2G2E PLA2G4E PNLIPRP1 PPP3CB RAB11FIP4 SLC25A23 SUSD1 SYT5 TPT1 ZZEF1

Column: 12672_2025_3184_MOESM1_ESM.pdf-5-Gene_2
Genes (34): AGRN BRAF C1R CANX CAPN3 CAPNS2 CASQ2 CDH18 CRELD1 DLL1 EEF2K EFCAB10 EHD3 FSTL5 GRIN1 JAG2 KCNIP2 KCNIP4 LPCAT1 MATN4 NKD2 PADI4 PCDHA6 PCDHB8 PCDHGA12 PCDHGA9 PITPNM3 PRF1 PROZ PRRG3 RAB44 RCN2 SLC8A1 TLL2

Column: 12672_2025_3184_MOESM1_ESM.pdf-6-Gene
Genes (35): AMY1A CALML3 CALML6 CAPN11 CD248 CDH20 CDH5 CGREF1 CLSTN2 CRB2 DGKB DNASE1L2 HRNR LCP1 MATN2 MATN3 MYL10 NCAN NINL NUCB1 OCM2 PCDHGC3 PEF1 PLA2G5 PLCH2 PLS1 PPEF2 REPS2 SCIN SDF4 SNTN SYT12 SYT3 TBC1D9 TPM4

Column: 12672_2025_3184_MOESM1_ESM.pdf-6-Gene_1
Genes (35): ADAMTS13 CALB1 CBLC CCBE1 CHP2 CRTAC1 EFCC1 EGFL7 ENPP3 GPD2 HMCN1 LTBP2 MASP1 MELK NKD1 NOL3 NOTCH2NLB OTOL1 PCDHA1 PCDHA3 PCDHB12 PCDHGA5 PGS1 PITPNM1 PPP3CA PVALB S100A13 S100A4 SLIT3 SRI SYT2 SYT4 SYT8 TENM2 VWCE

Column: 12672_2025_3184_MOESM1_ESM.pdf-6-Gene_2
Genes (35): ANXA9 C2CD5 CABP2 CBLB CDHR5 COMP DSC3 DSG4 GCA GNPTAB GUCA1A ITGB1BP2 ITPR2 ITSN1 LPL MEGF6 NECAB2 NELL1 NELL2 PCDH8 PCDHA7 PCDHB11 PLCB3 PLSCR2 RGN RPH3A RYR3 S100A9 SCUBE3 STAB1 SULF1 SULF2 SVEP1 TCHH VLDLR

Column: 12672_2025_3184_MOESM1_ESM.pdf-7-Gene
Genes (35): ANKEF1 CACNA1E CALM1 CDH3 CDHR1 CEMIP2 CETN1 CETN3 CIB3 CLEC3B DMP1 DSG2 EFCAB6 EGF EHD2 ESYT2 FBLN2 HPGDS HSP90B1 JAG1 LRP1B MACF1 MYL6 PCDH12 PCDH19 PCDHGB1 PCDHGC4 PCLO PKD2L2 PLA2G4A PLSCR3 RCVRN S100A10 S100A7 SPARCL1

Column: 12672_2025_3184_MOESM1_ESM.pdf-7-Gene_1
Genes (35): ADGRE5 ARSA CADPS2 CAMKK2 CAPG CAPN13 CASR CDH11 CDH22 CDHR4 CELSR1 CRELD2 CRNN DSG1 EFEMP2 EHD1 ENPP2 FSTL1 GJB2 LETM1 LTBP4 MAN1C1 MGMT MYL5 NRXN1 PADI3 PAMR1 PCDH9 PLCG1 PON1 SCGN SMOC1 SNCB SPATA21 THBD

Column: 12672_2025_3184_MOESM1_ESM.pdf-7-Gene_2
Genes (34): ADGRE2 ANXA8L1 BGLAP CABS1 CACNA1B CALML4 CDH12 CRACR2B EFHD2 EML1 FAM20C FBN2 GRM7 GUCA1C HSPA5 MGP MICU3 PCDHA5 PCDHA9 PCDHB15 PCDHB16 PCDHGB3 PLA2G12A PPP3R1 PPP3R2 PROS1 S100A3 SCUBE2 SELP SLC25A24 SLC49A3 TPO UMOD WDR49

Column: 12672_2025_3184_MOESM1_ESM.pdf-8-Gene
Genes (36): ALPL ATP2C1 CAPN14 CD93 CIB2 CLSTN1 CLSTN3 CRB1 CUBN DLK1 DOC2B DYSF EGFLAM F9 FAT2 GAS6 GSN IDS LALBA LTBP3 MAN1A1 NDUFAB1 NECAB1 NOTCH2NLC OIT3 PADI6 PCDHAC1 PLA2G4D PLA2G4F PLCB2 PLCD4 RAB11FIP3 SELENON SPTAN1 TTF2 VSNL1

Column: 12672_2025_3184_MOESM1_ESM.pdf-8-Gene_1
Genes (36): ADGRE3 AMY1B ANXA8 CADPS CBL CDH2 CDH23 CDH9 CIB4 CLGN DCHS2 DSG3 EFHC2 EGFL6 ESYT3 EYS FAT3 IQGAP1 ITLN1 MEX3B NID2 NOTCH2NLA PCDH15 PCDHB1 PLS3 PRSS2 RAPGEF2 RASEF RET S100A5 S100A7A S100P STIM1 SYT9 TRPM4 UNC13C

Column: 12672_2025_3184_MOESM1_ESM.pdf-8-Gene_2
Genes (34): ADGRE1 ANXA1 CAPS CDH16 CELSR3 CLXN DLK2 DLL3 DNER EDEM2 EFEMP1 EPDR1 FSTL4 GALNT3 HABP2 LDLR MAN1B1 MMRN1 MYL2 PCDH17 PLA2G2A PLSCR4 PPEF1 PPP2R3A PRNP S100A8 S100Z SHH SYT6 THBS3 TLL1 TPD52 VIL1 VWDE

Column: 12672_2025_3184_MOESM1_ESM.pdf-9-Unnamed_0
Genes (17): ANKHD1 CENPE CMYA5 COL6A3 DMD DNAH3 EP300 HERC1 LAMA3 MDN1 MUC16 MUC5B MYCBP2 MYO18B SPTA1 TTN XIRP2

Column: 12672_2025_3184_MOESM1_ESM.pdf-9-Unnamed_1
Genes (18): ADAMTS17 ANK2 ASPM BLTP1 COL7A1 HRNR MED12 MYCBP2 MYO9A OBSCN PIK3CA PKD1L1 RBM27 SETD2 SZT2 TBX3 TTN UBR4

Column: 12672_2025_3184_MOESM1_ESM.pdf-9-Unnamed_2
Genes (18): ANK2 APC ATRX CHD4 CLTB DNAH17 DNAH6 FAT4 FRAS1 LAMA1 MED13 NEB SMG1 STAB1 TLN1 USH2A UTRN VPS13D

Column: 12672_2025_3184_MOESM1_ESM.pdf-9-Unnamed_3
Genes (18): AHR ASH1L ATAD5 DMXL1 DNAH7 ERBB2 F8 FAT1 FAT2 HYDIN ITPR2 KIF5A MYO10 RYR1 RYR3 TTN WDFY3 WDFY4

Column: 12672_2025_3184_MOESM1_ESM.pdf-9-Unnamed_5
Genes (18): ABCA8 ADGRG4 AK9 AKAP9 CEP350 CHD7 GOLGB1 HMCN1 KMT2D LRP2 MUC5B NEB PCLO SPEN TENM3 TRIO VPS13D WDFY3

Column: 12672_2025_3184_MOESM1_ESM.pdf-9-Unnamed_6
Genes (18): ADGRG4 ADGRV1 ARID1A BIRC6 COL14A1 CSMD2 DIDO1 ERBB2 GOLGB1 HECTD4 HSPG2 LRP1 MKI67 PEG3 PHF3 SYNE1 TET1 TP53

Column: 12672_2025_3184_MOESM1_ESM.pdf-9-Unnamed_7
Genes (17): BSN DNAH10 DNAH7 DST DYNC1H1 DYNC2H1 HERC1 HRNR ITPR3 KDM6A LYST NOS3 SRCAP SYNE1 TG USF3 UTRN

Column: 12672_2025_3184_MOESM1_ESM.pdf-9-Unnamed_8
Genes (17): AHNAK2 AKAP9 BDP1 CREBBP CUBN DMXL2 DNAH2 EYS FLG2 MACF1 NAV3 NIPBL PCDH15 PRUNE2 TEX15 VPS13B VPS13C

Column: 12672_2025_3184_MOESM1_ESM.pdf-10-Unnamed_0
Genes (18): ADGRL3 ADGRV1 AHNAK ANK2 CSMD3 ERBB2 FAT4 FNDC1 IGF2R ITPKB MYH7B NBEA RYR3 SI TCOF1 TTN WNK3 ZFHX3

Column: 12672_2025_3184_MOESM1_ESM.pdf-10-Unnamed_1
Genes (18): ADGRV1 ANK2 CHD7 DNAH7 FRAS1 KDM6A MEGF8 NF1 OBSCN PCDH11X PLXNA3 PPFIBP2 RANBP2 SMG1 SPEN TRRAP WDR87 ZNF208

Column: 12672_2025_3184_MOESM1_ESM.pdf-10-Unnamed_2
Genes (17): COL5A1 COL5A2 DNAH5 DNAH7 FLG FLG2 HECTD4 MROH2B MUC17 NCOR2 NWD1 PKHD1L1 RYR2 SACS TEX15 TP53 XPNPEP1

Column: 12672_2025_3184_MOESM1_ESM.pdf-10-Unnamed_3
Genes (17): CHAMP1 COL27A1 DIDO1 DLC1 DSCAML1 FMN2 FREM2 GON4L KIF1A LRP1 LRP1B PAPPA2 PIM1 PRKDC RYR3 SPTA1 TRRAP

Column: 12672_2025_3184_MOESM1_ESM.pdf-10-Unnamed_5
Genes (16): ADGRV1 ASH1L BOD1L1 CPSF1 DNAH17 DNAH2 DNAH5 HYDIN IRS1 KMT2B MACF1 PCLO PKD1 UNC79 VPS13D ZFHX3

Column: 12672_2025_3184_MOESM1_ESM.pdf-10-Unnamed_6
Genes (14): AFF3 ASPM BIRC6 FAT2 FLG GLG1 GOLGB1 HERC2 KMT2C MUC16 PTPN13 SRCAP UBR4 VPS13A

Column: 12672_2025_3184_MOESM1_ESM.pdf-10-Unnamed_7
Genes (14): ATP10A BLTP1 BSN DST FAT2 MDC1 MYH15 MYO18B RNF43 SRCAP SVEP1 TAF1L USH2A VPS13B

Column: 12672_2025_3184_MOESM1_ESM.pdf-10-Unnamed_8
Genes (14): BRAF CHD6 COL6A5 CSMD1 DMD DOCK11 FAM47C FAT3 HELZ2 HSPG2 LAMA2 PLEC SCN9A SDK1

Column: 12672_2025_3184_MOESM1_ESM.pdf-11-Unnamed_0
Genes (17): AHNAK AHNAK2 ANK3 ASXL3 CMYA5 DCHS2 EPHA2 FAM135B FLNC IVL LAMA4 LRP1B MYO15A OBSCN PTEN TTN UNC13C

Column: 12672_2025_3184_MOESM1_ESM.pdf-11-Unnamed_1
Genes (17): ADGRV1 BDP1 BIRC6 CASP8 DNAH5 DOCK2 FBN1 HYDIN LRRK2 MAP2 MYCBP2 PIK3CA SCN9A TP53 TRAPPC8 USP34 VWF

Column: 12672_2025_3184_MOESM1_ESM.pdf-11-Unnamed_2
Genes (17): ABCA13 ADGRF5 ADGRV1 APC CSMD2 FAT4 FER1L6 FREM2 HUWE1 KCNT2 LAMA1 MDN1 NBAS PTCH1 RELN SRRM2 SYNE2

Column: 12672_2025_3184_MOESM1_ESM.pdf-11-Unnamed_3
Genes (17): CFAP46 DNAH1 FAM47A HERC2 MUC17 OTOA PLEC PTPRD RNF213 RYR1 RYR2 SPEN TENM1 TP53 VPS13D ZFHX3 ZNF292

Column: 12672_2025_3184_MOESM1_ESM.pdf-11-Unnamed_5
Genes (16): ADCY8 CHD7 CNTNAP2 COL6A3 FREM2 HSPG2 ITPR3 KIF16B LTN1 MTUS2 OBSCN PEG3 PRDM9 RYR2 SALL1 TRRAP

Column: 12672_2025_3184_MOESM1_ESM.pdf-11-Unnamed_6
Genes (15): ABCC9 AHNAK2 ARHGEF2 BIRC6 CELSR1 DST FAT3 HYDIN PRKDC RP1 RYR1 SACS SMAD4 THSD7A ZNF469

Column: 12672_2025_3184_MOESM1_ESM.pdf-11-Unnamed_7
Genes (16): APC ATM CACNA1E COL11A1 DCDC1 DMXL2 DNAH11 EP400 FAT4 H2BW2 HUWE1 LRRC4C NRG1 SMARCA4 TRPM6 WDFY3

Column: 12672_2025_3184_MOESM1_ESM.pdf-11-Unnamed_8
Genes (15): ASPM ATRX CREBBP DNAH10 DNAH3 FRY HERC2 LAMA5 NEB NFE2L2 RESF1 RIMS1 TRRAP USP9X VPS13D

Column: 12672_2025_3184_MOESM1_ESM.pdf-12-Unnamed_0
Genes (16): ADCY5 CUBN DCHS1 DNAH11 DNAH2 FAT2 FLG IQGAP1 KMT2C LAMA3 MYCBP2 PCNX1 PLCE1 SZT2 TTN ZNF804B

Column: 12672_2025_3184_MOESM1_ESM.pdf-12-Unnamed_1
Genes (16): ABCC10 CHD8 CSMD3 DENND4A IDH1 MACF1 MED13L NOTCH2 PKHD1 RASA1 RP1L1 SPG11 SPTA1 SRRM2 TTN VHL

Column: 12672_2025_3184_MOESM1_ESM.pdf-12-Unnamed_2
Genes (15): ADAMTSL3 BAP1 BIRC6 BLTP1 HUWE1 KLHL7 LRP1B MACF1 MGA MYO18A OBSCN SFI1 THBS1 TTN ZNF831

Column: 12672_2025_3184_MOESM1_ESM.pdf-12-Unnamed_3
Genes (16): ANK1 APOB CHL1 DMXL1 DNAH5 DSCAM DYNC2H1 FAT1 KMT2B LAMA5 MAML1 PCLO RBBP6 TP53BP2 VWF ZAN

Column: 12672_2025_3184_MOESM1_ESM.pdf-12-Unnamed_5
Genes (16): AHNAK ANAPC4 DOCK5 IDH2 KCNH7 KCNT2 KIF1B NLRC5 PBRM1 PTPRZ1 ST18 TANGO6 TRRAP UNC13A USH2A ZC3H6

Column: 12672_2025_3184_MOESM1_ESM.pdf-12-Unnamed_6
Genes (12): ADGRV1 AHNAK2 BSN DCAF12L2 DMD FBN2 NCOR1 OBSCN PCLO PIDD1 PLEC XPO4

Column: 12672_2025_3184_MOESM1_ESM.pdf-12-Unnamed_7
Genes (12): ABCA13 ALPK3 DNAH17 MTOR MUC17 NCOA6 NEB RFX7 SYNE1 TENM2 TPR USP9X

Column: 12672_2025_3184_MOESM1_ESM.pdf-12-Unnamed_8
Genes (12): CCNT1 CSMD2 EP300 FLNC HIVEP1 LRFN5 MROH2B PLEC SPEN SYNE2 TRPM6 ZNF318

Column: 12672_2025_3184_MOESM1_ESM.pdf-13-Unnamed_0
Genes (16): ADGRV1 BLTP1 CACNA1E CNTNAP4 COL5A2 CSMD2 CTNNA2 FAM47A HERC1 KCNQ2 NF1 PLCB1 PRDM9 TTN WDR17 WDR87

Column: 12672_2025_3184_MOESM1_ESM.pdf-13-Unnamed_1
Genes (18): CDH10 COL3A1 CSMD3 CUBN DNAH10 DSCAM FLG MUC17 PCDH10 PKHD1L1 PTPRT SLIT2 SMTN SORCS3 SPEG SYNE1 TENM1 TP53

Column: 12672_2025_3184_MOESM1_ESM.pdf-13-Unnamed_2
Genes (18): ADGRG4 ANKRD30A BIRC6 CTNNB1 CUBN DNAH3 EPHA5 ERICH3 FBN1 GRIN2A HERC2 KMT2C KMT2D NF2 RELN RYR3 SORCS3 UNC80

Column: 12672_2025_3184_MOESM1_ESM.pdf-13-Unnamed_3
Genes (17): ADAMTS12 COL11A1 CTNNA2 CUBN DNAH5 DYNC2H1 HMCN1 MUC5B MYH8 NEB OBSCN OTOGL PDLIM7 TENM1 TRPS1 ZNF536 ZNF831

Column: 12672_2025_3184_MOESM1_ESM.pdf-13-Unnamed_5
Genes (16): ADGRV1 APOB CSMD1 DHX9 DNAH8 FLG2 FLNC GPR158 LAMA5 LRRIQ1 PCDH15 PEG3 PXDNL RIMS1 RYR1 ZNF536

Column: 12672_2025_3184_MOESM1_ESM.pdf-13-Unnamed_6
Genes (15): ACVR2A ADGRB3 AHNAK CADPS DCDC1 DMD DNAH10 DNAH9 FBN2 FLG LRP2 NPAP1 SLITRK1 UNC79 XIRP2

Column: 12672_2025_3184_MOESM1_ESM.pdf-13-Unnamed_7
Genes (15): ATR BIRC6 HECW1 HERC2 MUC16 MYO16 OBSCN RYR2 SPTA1 STAB2 SYNE2 TIAM1 TNN USH2A ZFHX4

Column: 12672_2025_3184_MOESM1_ESM.pdf-13-Unnamed_8
Genes (13): APOB ASTN1 CSMD1 DYSF HRNR KEAP1 KLHL1 PRUNE2 RIMS2 SACS TENM3 USH2A ZNF831

Column: 12672_2025_3184_MOESM1_ESM.pdf-14-Unnamed_0
Genes (17): ATRX BLTP1 CHD7 CUBN DSP FAT3 LAMA3 MUC17 MYO15A PCDH10 PKD1L1 PRKDC RYR2 TP53 TTN ZAN ZMYM3

Column: 12672_2025_3184_MOESM1_ESM.pdf-14-Unnamed_1
Genes (17): ABCC3 ADGRG4 ANK2 CDK12 CEP350 CFH CPLANE1 DOP1A HECTD4 LRP1B MYT1 SETBP1 TENM2 TTN VPS13B ZFHX3 ZFHX4

Column: 12672_2025_3184_MOESM1_ESM.pdf-14-Unnamed_2
Genes (16): CUBN FLG FLNA MECOM MUC16 NHS NPAP1 PLXNA1 RNF213 RYR3 SVEP1 SZT2 TEP1 TP53 ZFHX3 ZNF236

Column: 12672_2025_3184_MOESM1_ESM.pdf-14-Unnamed_3
Genes (15): DNAH3 DOP1B DST DYNC2H1 FLT4 IGSF9B LCT MYH13 NEB NTM PCLO PLCB4 RELN SPOP TRIO

Column: 12672_2025_3184_MOESM1_ESM.pdf-14-Unnamed_5
Genes (14): ATP12A CASR CHD5 COL6A3 DNAH9 EPB41L3 F5 LRP1 MYO15A PDE4DIP PDZD2 SACS SNRNP200 SRCAP

Column: 12672_2025_3184_MOESM1_ESM.pdf-14-Unnamed_6
Genes (13): CACNA1A CACNA1S CASZ1 COL11A1 DCHS2 FAT4 MDN1 MYCBP2 PCDHGB7 RANBP2 SCN11A SIGLEC1 SYNE1

Column: 12672_2025_3184_MOESM1_ESM.pdf-14-Unnamed_7
Genes (14): ASH1L CELSR2 CUL7 DOCK4 DYNC1H1 DYSF FAT1 FREM2 HMCN1 MUC16 MUC17 POM121L12 SPEN TP53BP1

Column: 12672_2025_3184_MOESM1_ESM.pdf-14-Unnamed_8
Genes (14): ABCB4 ADGRV1 BSN CAD KMT2C KNDC1 KRAS PI4KB PLEC SPEN SZT2 TGFBR2 USH2A ZFHX3

Column: 12672_2025_3184_MOESM1_ESM.pdf-15-Unnamed_0
Genes (18): APOB ARAP2 COL12A1 DCHS2 DMXL1 DNAH7 F5 HYDIN KRAS MUC17 NAV3 PCLO PEG3 PRUNE2 PTPRC TTN ZEB2 ZNF208

Column: 12672_2025_3184_MOESM1_ESM.pdf-15-Unnamed_1
Genes (18): ARFGEF1 BLTP1 CSMD3 DNAH17 ERBB4 GLI3 GRIA2 KCNU1 KIAA1549 LRRC7 MYH11 PDE4DIP PTPRZ1 TLN2 TP53 TRIP11 UNC13C VPS13B

Column: 12672_2025_3184_MOESM1_ESM.pdf-15-Unnamed_2
Genes (18): ABCA8 ABCB5 ADGRV1 AKAP6 APC CACNA1E GRIN2A ITPR2 MYH7 PCLO PTPN13 REV3L SAMD9 SCN9A SPTBN4 TRPS1 USH2A ZNF804B

Column: 12672_2025_3184_MOESM1_ESM.pdf-15-Unnamed_3
Genes (18): ATRX COL6A5 CSMD3 CUBN FAT2 KMT2D LRBA LRRK2 MACF1 MUC17 MUC5B NBEAL2 PTPRM SACS TAF1L TECTA ZDBF2 ZFHX4

Column: 12672_2025_3184_MOESM1_ESM.pdf-15-Unnamed_5
Genes (18): ABCA6 ANK3 CFAP54 DNAH2 DNAH9 DOCK2 FAM184A FAT1 HERC1 LAMA5 MDN1 MYO18A ROS1 SCN3A TNRC6A TRPM7 UTRN XIRP2

Column: 12672_2025_3184_MOESM1_ESM.pdf-15-Unnamed_6
Genes (17): BRCA2 CELSR1 COL6A3 DCC DNAH17 FLG HECW1 ITSN1 LAMA2 MAP3K19 NF1 PDZD2 RNF17 RP1 TENM2 TEX15 ZNF257

Column: 12672_2025_3184_MOESM1_ESM.pdf-15-Unnamed_7
Genes (17): ABCA9 ADGRV1 AHNAK2 BIRC6 CENPF CEP250 CSMD1 CSMD2 DSEL FBXW7 FLG FNDC1 FSIP2 RGS22 RNF213 USH2A VPS13C

Column: 12672_2025_3184_MOESM1_ESM.pdf-15-Unnamed_8
Genes (17): AASS ATM BOD1L1 CACNA2D3 CFH CMYA5 DNAH8 DSCAM MGA OBSCN RANBP2 RYR1 SPAG17 SPTA1 SVEP1 SYNE1 ZNF831

Column: 12672_2025_3184_MOESM1_ESM.pdf-16-Unnamed_0
Genes (20): ABCA12 ADGRV1 ANK3 CELSR3 COL7A1 HERC1 IQGAP3 KIT LPA MUC16 MXRA5 OBSCN PRKDC REV3L RYR1 STOX2 TP53 UNC79 VWF WDFY3

Column: 12672_2025_3184_MOESM1_ESM.pdf-16-Unnamed_1
Genes (20): APOB ATP10A DYNC2H1 FAT3 FREM2 HSPG2 KMT2D MTSS2 NIPBL PCDH10 PCNX2 PDZD2 REXO1 SYNE1 TACC2 TENM1 TNXB TTN UNC79 ZFHX3

Column: 12672_2025_3184_MOESM1_ESM.pdf-16-Unnamed_2
Genes (19): AP3B1 BRAF COL7A1 CORO7 CUBN DNAH10 DNAH2 DST DYNC1H1 LAMA5 MACF1 MDN1 NOS1 PTCH1 RYR2 SCN10A SCRIB SPTA1 VCAN

Column: 12672_2025_3184_MOESM1_ESM.pdf-16-Unnamed_3
Genes (17): ACVR2A ATM BCR BLTP1 BRCA2 DGKB HRNR KMT2B LAMA2 LARP4B LRP1 MUC16 MUC5B SYNE2 TENM1 TSHZ2 ZAN

Column: 12672_2025_3184_MOESM1_ESM.pdf-16-Unnamed_5
Genes (18): ASH1L CACNA1E CHD6 CSMD1 CSMD3 DNAH1 FBN3 GRIN2B HEPACAM2 MUC5B NEXMIF PDZD2 SACS SCN11A TTN USH2A XIRP2 ZC3H13

Column: 12672_2025_3184_MOESM1_ESM.pdf-16-Unnamed_6
Genes (18): CFAP47 COL21A1 COL4A4 DSCAML1 EP400 FAT4 HMCN1 LYST MUC6 MYLK PCLO RELN SYNE1 TENM2 TET1 USH2A UTRN VPS13A

Column: 12672_2025_3184_MOESM1_ESM.pdf-16-Unnamed_7
Genes (16): ABCA13 ADGRB3 EPG5 FARP2 FREM1 GRIN2B LAMA2 MACF1 NPAP1 PCDH18 PREX2 RYR1 SCN4A TCHH VPS13B VPS13D

Column: 12672_2025_3184_MOESM1_ESM.pdf-16-Unnamed_8
Genes (16): ADGRG4 ARID1A ATF6B COL11A1 DNAH10 ERBB4 FAT3 FBN2 ITGA3 LRP2 MYO1C NEK10 RYR3 SCN10A TRPA1 UBR5

Column: 12672_2025_3184_MOESM1_ESM.pdf-17-Unnamed_0
Genes (12): ADGRV1 AHNAK ASXL3 DNAH3 LUZP1 MGAM MUC4 NIPBL RYR1 TKFC TRANK1 TTN

Column: 12672_2025_3184_MOESM1_ESM.pdf-17-Unnamed_1
Genes (13): ANK2 CACNA1E CHD7 DNAH9 DYNC1H1 FLG GOLGB1 MUC17 OBSCN PCSK7 PLA2G4C TP53 ZNF292

Column: 12672_2025_3184_MOESM1_ESM.pdf-17-Unnamed_2
Genes (12): CHD4 COL6A3 DNAH1 DNAH17 FLNA KMT2B KMT2C NEB PCDHB7 PCLO PPP2R1A ZFHX4

Column: 12672_2025_3184_MOESM1_ESM.pdf-17-Unnamed_3
Genes (12): ABCA12 ASPM BIRC6 BRCA2 DNAH5 DOCK11 MED12 MYBPC2 NSD1 PAX7 PCLO VPS13B

Column: 12672_2025_3184_MOESM1_ESM.pdf-17-Unnamed_5
Genes (12): F5 HDAC4 HERC2 MYO3A NRXN1 OTOGL PKHD1L1 PTEN ROS1 SEL1L3 SZT2 TAF1

Column: 12672_2025_3184_MOESM1_ESM.pdf-17-Unnamed_6
Genes (11): ANKRD30A COL11A1 CTCF DNAH8 DNHD1 FAT3 HRAS MAP1B SF3B1 SMG1 UNC13C

Column: 12672_2025_3184_MOESM1_ESM.pdf-17-Unnamed_7
Genes (11): COL12A1 DNAH6 DYNC2H1 FOXN1 HECTD4 HUWE1 MGA PLCB4 RYR3 SRRM2 TENM3

Column: 12672_2025_3184_MOESM1_ESM.pdf-17-Unnamed_8
Genes (10): CACNA1D DMXL2 FAT1 HGS PCDH15 PTPRZ1 VPS13D VWF WDFY3 ZFHX3

Column: 12672_2025_3184_MOESM1_ESM.pdf-18-Gene_symbol
Genes (33): AGRN CDH19 CELSR1 CELSR2 CELSR3 DCHS1 DST DUOX2 DYSF FAT2 FBN3 HSPG2 ITPR2 ITPR3 ITSN1 ITSN2 LRP1 LRP4 LTBP2 LTBP4 MACF1 MASP1 MEGF8 NID2 NOTCH3 PCDH19 PCDHGB1 STAB1 TCHH THBS1 UNC13A UNC13B ZZEF1

Column: 12672_2025_3184_MOESM1_ESM.pdf-18-Gene_symbol_1
Genes (33): ATP2B2 CACNA1B CADPS CDH23 DCHS2 DSG4 EFCAB6 EGFLAM EYS FAT1 HMCN1 ITPR1 NIN NINL NOTCH2 PCDH20 PCDHA1 PCDHA12 PCDHA6 PCDHB2 PCDHB7 PCDHGA3 PCDHGA5 PLCH1 RYR1 SLIT1 SLIT3 SPTAN1 STAB2 SULF1 TRPM2 UMODL1 WDR49

Column: 12672_2025_3184_MOESM1_ESM.pdf-18-Gene_symbol_2
Genes (33): ASTN2 BRAF CACNA1E CDH20 CDH6 CUBN FAT4 FBN1 FBN2 FSTL5 LRP2 NELL2 NID1 NOTCH1 NOTCH4 OTOF PCDH17 PCDHA11 PCDHA3 PCDHA4 PCDHA7 PCDHA8 PCDHA9 PCDHB14 PCDHB3 PCDHB5 PCDHGA6 PCDHGA8 PCDHGB3 PKDREJ PLCB1 TENM2 THBS2

Column: 12672_2025_3184_MOESM1_ESM.pdf-19-Gene_symbol
Genes (9): CDH7 CDH8 HRNR PCDH9 PCDHB11 PCDHB6 PCDHGA1 PLCB4 SVEP1

Column: 12672_2025_3184_MOESM1_ESM.pdf-19-Gene_symbol_1
Genes (9): ACAN CDH18 DNAH7 FAT3 GRM7 TPO TTN UNC13C VCAN

Column: 12672_2025_3184_MOESM1_ESM.pdf-19-Gene_symbol_2
Genes (7): CDH9 CRB1 FLG LRP1B PCDH11X PCLO RYR3
